Source: Rummagene, which extracts columns of genes from supplementary tables. Genes are given as human symbols even where the study used another organism, and not in the table's order.

Genes (263): LAIR1, BST1, CD84, CXCL8, IL9R, TFRC, DPP4, TNFSF14, DDR1, IL17RC, ALCAM, ICAM3, SEMA4D, MST1R, CTLA4, LTA, TNFSF13B, CCR9, TNFRSF4, CCR5, CD2AP, IL1B, BSDC1, CD37, IL17RB, FGFR1, IL18, IL7, CXCL9, CD74, CD72, CD59, IL23R, IGF2R, IL2, CD207, CD83, MUC1, BST2, TNFRSF10B, CD24, INSR, CD99L2, SLAMF1, ITGB2, NT5E, IL1RN, IL4I1, BTLA, IL9, KLRK1, ADGRE2, CD46, LY9, CD2BP2, SELE, PVR, ITGA6, IL4, CD44, ICAM2, CD9, TNFRSF10C, TLR2, CD109, IL17F, ITGAV, IL2RG, ITGA4, IL7R, CD2, CXCR4, IL17RD, TNFRSF14, HMMR, CD80, IL15, SELP, CD79A, IL1A, CD8B2, L1CAM, IL12RB1, CD81, CCR6, ICOS, CD93, KLRD1, CD274, TLR1, CXCR3, PDCD1, ICAM1, TNFRSF9, CD320, ENPEP, IL11, IL6, ADGRE5, IL3, CD22, SELPLG, CD70, CD164, NGFR, CD63, IL18RAP, TNFRSF17, IL17D, CD7, IL12A, IL20RB, ENTPD1, KIT, TNFRSF11A, ITGA2, CD101, ITGB1, SIRPG, CD48, ITGA1, CSF2RB, CXCR2, IL26, IL18R1, LIFR, TNFRSF1B, IFITM1, ATP1B3, ITGAX, IL24, ICOSLG, CXCL16, CD3D, TNFRSF8, ART1, SIGLEC12, IL36A, TNFRSF13B, NCAM1, CD6, PROM1, IL4R, IL17B, IFNG, CD96, CD19, IL5RA, CCR7, IGF1R, NECTIN1, CD14, CD180, CD4, CD40LG, FUT4, IL17RE, ITGA3, SLC7A5, IL17RA, PTPRC, IL6R, TNFRSF1A, FASLG, SELL, CD8A, CD68, TNFRSF10D, CXCR5, CD5, CCR3, TNF, ITGAM, TNFRSF10A, CD52, CD38, LAG3, CD248, CR1, IL15RA, B3GAT1, IL17A, ITGA5, CD28, IL27, IL37, CD27, IL10, PECAM1, IL19, IL2RB, LEPR, LTB, IL1R1, PTGDR2, CD226, BTN3A1, UGGT1, CD40, IL13, CD244, CCR1, IL22, MRC2, TNFSF10, CD53, IL2RA, IL23A, IL31, CD86, TNFRSF13C, ENG, TNFSF8, IL21, IL11RA, CD3E, ITGAL, CD58, CD300A, IFNGR1, ART4, IL5, CD247, IL10RA, CD8B, IL1R2, FCGR2A, IL31RA, CD3G, MELTF, CD276, ADAM8, IGSF8, CCR2, PDCD1LG2, CD151, CXCR6, FAS, CD69, CD160, SPN, CCR8, CD33, CD82, CD99, IL6ST, PTPRJ, TNFRSF12A, TNFSF11, CD200, CD79B, CCR4, IL10RB, CD55, CXCR1, ITGAE, CD47, ITGB4, SEMA7A, THY1, IL3RA, ANPEP, IL17C
Column: Table_2.XLS-Sheet1-gene_id; Table_2.XLS-Sheet1-gene_name
Caption: of differentiation, cytokine and cytokine receptor. Two hundred and seventy two genes were screened (**Table S2**)  T cell markers screened for DEGs  Click here for additional data file

Paper: PMC7218060
